Paper: PMC10164164
Gene lists read by software from the paper's tables and supplementary files (Rummagene). Names were converted to human gene symbols, whatever the organism studied; row order is not kept.

Column: 41598_2023_34435_MOESM2_ESM.xlsx-DMSO_CIC_KO_cp_to_CTL-gene_id
Caption: mRNA abundances accounting for 68% of the variance represented by the first principal component (PC**1**)  Supplementary Table 1
Genes (21): ALOXE3, CATIP, CAVIN1, CORO1A, DEGS2, GPRC5C, HMGCS2, IL10RA, ITIH5, LOXL2, NDRG1, NOL4L, PAG1, PPP1R16B, SCNN1A, SLC25A1, SMTNL2, SPNS2, STRC, TMEM45A, TNFRSF11A

Column: 41598_2023_34435_MOESM2_ESM.xlsx-DMSO_CIC_KO_cp_to_CTL-gene_name
Caption: mRNA abundances accounting for 68% of the variance represented by the first principal component (PC**1**)  Supplementary Table 1
Genes (20): ALOXE3, CATIP, CAVIN1, CORO1A, DEGS2, GPRC5C, HMGCS2, IL10RA, ITIH5, LOXL2, NDRG1, NOL4L, PAG1, PPP1R16B, SCNN1A, SLC25A1, SMTNL2, STRC, TMEM45A, TNFRSF11A

Column: 41598_2023_34435_MOESM2_ESM.xlsx-FSK_CIC_KO_cp_to_CTL-gene_id
Caption: mRNA abundances accounting for 68% of the variance represented by the first principal component (PC**1**)  Supplementary Table 1
Genes (81): ABCC6, ACHE, ADAMTS13, ADGRB2, ANGPTL2, ARHGAP35, ARHGEF25, ARL8A, ATP8B2, BATF3, C1orf105, CACNG4, CAVIN1, CCBE1, CLIP4, CRABP1, DNM1, EMILIN2, EPCAM, ETV7, FABP7, FARP1, FAXDC2, FBXO17, FBXO44, GABBR1, GLDN, GPRC5A, GRHL3, HSD3B1, IGFBP2, IP6K3, ITGAM, KANK4, KCNC4, KRT17, LEP, LHFPL2, LRP5, MAGED4, MARVELD3, MDGA1, MEIS3, MICB, MISP, MRC2, MUC3A, NFATC2, NLGN2, NPPB, NRARP, P4HA1, PAQR8, PDGFRL, PDLIM1, PLEKHH2, PRR9, RAVER2, RGS10, RGS3, RHPN2, RTKN, S100A10, S100A16, SAT2, SCNN1A, SELENOM, SLC1A1, SLC45A4, SLC9A2, SMO, SMTNL2, ST3GAL5, TBX2, TGFB3, THEM5, TMEM8B, TNFRSF11A, TP63, TRAF5, WNT11

Column: 41598_2023_34435_MOESM2_ESM.xlsx-FSK_CIC_KO_cp_to_CTL-gene_name
Caption: mRNA abundances accounting for 68% of the variance represented by the first principal component (PC**1**)  Supplementary Table 1
Genes (80): ABCC6, ACHE, ADAMTS13, ADGRB2, ANGPTL2, ARHGAP35, ARHGEF25, ARL8A, ATP8B2, BATF3, C1orf105, CACNG4, CAVIN1, CCBE1, CLIP4, CRABP1, DNM1, EMILIN2, EPCAM, ETV7, FABP7, FARP1, FAXDC2, FBXO17, FBXO44, GABBR1, GLDN, GPRC5A, GRHL3, HSD3B1, IGFBP2, IP6K3, ITGAM, KANK4, KCNC4, KRT17, LEP, LHFPL2, LRP5, MAGED4, MARVELD3, MDGA1, MEIS3, MICB, MISP, MUC3A, NFATC2, NLGN2, NPPB, NRARP, P4HA1, PAQR8, PDGFRL, PDLIM1, PLEKHH2, PRR9, RAVER2, RGS10, RGS3, RHPN2, RTKN, S100A10, S100A16, SAT2, SCNN1A, SELENOM, SLC1A1, SLC45A4, SLC9A2, SMO, SMTNL2, ST3GAL5, TBX2, TGFB3, THEM5, TMEM8B, TNFRSF11A, TP63, TRAF5, WNT11
